Gene lists read by software from the paper's tables and supplementary files (Rummagene). Names were converted to human gene symbols, whatever the organism studied; row order is not kept.

Genes (26): C19orf33 CBLN4 CDO1 GDPD3 GJD2 GRIA2 HMGCLL1 ID4 KCNA3 KCNJ8 LIPH MOGAT2 NOL4 PABPC5 PAX6 PHYHIPL POU2AF2 PSMG3 SNAP91 TBX18 TLL1 TRIM58 ZNF208 ZNF382 ZNF454 ZSCAN23
Column: BMRI2019-9379864.nxml--Gene
Caption: had been shown to be correlated with a variety of cancers in prior studies (**Table 3**)  Literature search of key hypermethylation genes screened by MethylMix criteriaCDO1GJD2ID4NOL4PAX6TRIM58ZNF382

Genes (7): CDO1 GJD2 ID4 NOL4 PAX6 TRIM58 ZNF382
Column: BMRI2019-9379864.nxml--Gene_symbol
Caption: had been shown to be correlated with a variety of cancers in prior studies (**Table 3**)  Literature search of key hypermethylation genes screened by MethylMix criteriaCDO1GJD2ID4NOL4PAX6TRIM58ZNF382

Paper: PMC6949667
